Paper: PMC8975889 (part 2 of 2)
Source: Rummagene, which extracts columns of genes from supplementary tables. Genes are given as human symbols even where the study used another organism, and not in the table's order.

Column: 41422_2022_615_MOESM18_ESM.xls-DEGs_in_human-gene
Caption: to mouse embryos used in this study45,46 (Supplementary information, Fig. S8a, b and Table **S7**)  Supplementary information, Table S7
Genes (262): A2M, ABHD17A, ABLIM1, ABTB2, ACER2, ACTN4, ADAMTSL2, ADGRG6, AFAP1L1, AGTR2, ALDH1A1, AMHR2, ANXA1, AP3M2, APLNR, APLP2, AQP1, ARGLU1, ARHGAP18, ARHGAP4, ARHGDIB, ARMCX2, ARMCX3, ARMCX6, ASGR1, ATP2A3, B3GNT2, BCAP29, BGN, BIRC5, BMPER, BMX, BNIP3, BST2, C7, CA8, CBLN2, CCDC3, CCDC80, CD44, CD55, CFH, CGNL1, CKS1B, CLEC14A, CLEC3B, COBLL1, COL11A1, COL15A1, COL18A1, COL23A1, COL25A1, CRIM1, CROT, CTNNAL1, CXCR4, CYP26B1, CYSTM1, DENND11, DENND5B, DEPP1, DHRS3, DKK2, DLL4, DMKN, DPY19L2, ECE1, EDN1, EFEMP1, EFNA1, EFNB2, ELN, EMP1, EPAS1, ESM1, EVA1C, EXOSC8, F2R, FCGRT, FIBCD1, FLOT2, FLRT2, FLT1, FN1, FNDC3B, FREM1, FSTL1, FZD6, GALNT18, GASK1B, GATA6, GBP4, GJA1, GJA4, GJA5, GRB10, GRN, GSN, H4C11, H4C3, HAPLN3, HBEGF, HECW2, HES4, HEY1, HEY2, HIP1R, HMCN2, HPGD, HS6ST1, HTRA1, IFI44, IFI44L, IFI6, IFIH1, IGFBP3, IL11RA, IL18R1, IL33, IL4I1, INSR, ISYNA1, ITGA5, ITPR2, IVNS1ABP, JAG2, KCNH7, KL, KLHDC9, LDHA, LEPROT, LIN9, LPCAT2, LRIG3, LRRC36, LTBP3, LTBP4, LYPD6B, MCAM, MCF2L, MCU, ME3, MECOM, MEDAG, MEIS1, METTL27, MGST1, MGST3, MIS18BP1, MMP2, MMP28, MMRN1, MMRN2, MPPED2, MRAP2, MRC2, MS4A6A, MSRB3, MTUS1, MYCT1, MYL9, NALF1, NCKAP5, NCOA7, NID2, NKX2-3, NOTCH4, NR2F1, NR2F2, NRP2, NTN4, OAZ2, OCIAD2, OLFML3, PALMD, PCSK6, PDE3A, PDE6G, PDGFB, PDLIM1, PDLIM5, PIK3C2B, PLAT, PLD1, PLEKHA6, PLVAP, PODXL, PPIC, PRC1, PRDM16, PREX1, PREX2, PRND, PRNP, PROCR, PRR11, PRSS23, QPCT, RABGAP1, RAD51AP1, RALB, RASGEF1B, RESF1, RFX8, RILPL2, RNASE1, RNASEH2A, RNF144B, RUNX1T1, SEC14L1, SEPTIN4, SEPTIN6, SERINC5, SERPINB6, SERPINB9, SERPINE2, SETBP1, SGIP1, SHISA5, SIPA1L2, SLC45A4, SLC7A7, SLIT3, SMAD6, SMARCD3, SMTNL2, SORBS2, SORT1, SOX6, SPARC, SPEF2, SPON1, SPRY1, SRGN, SSTR1, STK10, SULF1, SV2C, SYCP1, SYNJ2, SYNPO, SYTL2, TAFA2, TAGLN, TAGLN2, TFPI, TGFB2, TGM2, THSD7A, TM4SF1, TMCC3, TMEM100, TMEM120A, TNFRSF21, TPM1, TPM2, TSPAN7, TTC29, TUBB2A, UNC5B, VEGFC, YEATS4

Column: 41422_2022_615_MOESM18_ESM.xls-DEGs_of_hAEC1_comp_hVeEC-gene
Caption: to mouse embryos used in this study45,46 (Supplementary information, Fig. S8a, b and Table **S7**)  Supplementary information, Table S7
Genes (212): A4GALT, ABLIM1, ACER2, ADGRG6, AGTR2, ALDH1A1, AMHR2, ANXA1, AP3M2, AQP1, ARGLU1, ARHGAP4, ARHGDIB, ARMCX2, ARMCX3, ARMCX6, ATP2A3, B2M, B3GNT2, BCAM, BCAP29, BGN, BMPER, BMX, BST2, C7, CA8, CBLN2, CCDC3, CCDC80, CD44, CD55, CFH, CGNL1, CLEC14A, CLEC3B, COBLL1, COL11A1, COL25A1, CRIM1, CROT, CTNNAL1, CXCR4, CYP26B1, CYSTM1, DENND11, DENND5B, DEPP1, DHRS3, DKK2, DLL4, DMKN, DPY19L2, ECE1, EDN1, EFNA1, EFNB2, ELN, EMP1, EPAS1, EVA1C, F2R, FCGRT, FLT1, FN1, FNDC3B, FREM1, FSTL1, FZD6, GALNT18, GATA6, GBP4, GJA4, GJA5, GRN, HAPLN3, HES4, HEY1, HEY2, HIP1R, HMCN2, HS6ST1, HTRA1, IFI44, IFI44L, IFI6, IFIH1, IGFBP3, IL11RA, IL18R1, IL33, IL4I1, ISG15, ITGA5, ITPR2, KCNH7, KL, KLHDC9, LAMB1, LEPROT, LIFR, LIN9, LPCAT2, LRIG3, LRRC36, LTBP3, LTBP4, LYPD6B, MCU, ME3, MECOM, MEDAG, MEIS1, METTL27, MMP2, MMP28, MMRN1, MMRN2, MPPED2, MRAP2, MRC2, MS4A6A, MSRB3, MTUS1, MYCT1, MYL12B, MYL9, NALF1, NCKAP5, NCOA7, NKX2-3, NRP1, OAZ2, OCIAD2, OPHN1, PALMD, PDE1A, PDE3A, PDE6G, PDLIM1, PDLIM5, PECAM1, PIK3C2B, PLAT, PLD1, PLEKHA6, PLVAP, PPIC, PRDM16, PREX2, PROCR, PRSS23, PSAP, RABGAP1, RALB, RASGEF1B, RCAN2, RESF1, RILPL2, RNASE1, RNF144B, RUNX1T1, SEPTIN4, SERINC5, SERPINB6, SERPINB9, SERPINE2, SETBP1, SGIP1, SHISA5, SLC1A4, SLC45A4, SLC7A7, SLFN5, SLIT3, SMAD6, SMAD7, SMARCD3, SORT1, SOX6, SPARC, SPEF2, SRGN, SSTR1, SULF1, SV2C, SYCP1, SYNGR2, SYNJ2, SYNPO, SYTL2, TACR1, TAFA2, TAGLN, TAGLN2, TANC2, TFPI, TGFB2, TGM2, THSD7A, TM4SF1, TMCC3, TMEM100, TMEM120A, TNFRSF21, TPM1, TPM2, TSPAN2, TSPAN7, TTC29, UNC5B, VEGFC

Column: 41422_2022_615_MOESM18_ESM.xls-DEGs_of_hAEC2_comp_hVeEC-gene
Caption: to mouse embryos used in this study45,46 (Supplementary information, Fig. S8a, b and Table **S7**)  Supplementary information, Table S7
Genes (54): A2M, ABHD17A, ABTB2, ACTN4, AFAP1L1, APLP2, ARHGAP18, BTNL9, COL15A1, COL18A1, CSGALNACT1, CXCR4, DENND11, DLL4, EFNB2, EPAS1, ESM1, FIBCD1, FLOT2, FLT1, GJA1, GJA4, GRB10, GSN, HBEGF, HECW2, HEY1, HEY2, HPGD, IGFBP3, INSR, IVNS1ABP, JAG2, MCAM, MCF2L, MECOM, MGST3, MYO6, NOTCH4, PDGFB, PODXL, PREX1, PRND, QPCT, RFX8, SEC14L1, SIPA1L2, SLC45A4, SORBS2, SPRY1, STK10, TSPAN2, TUBB2A, UNC5B

Column: 41422_2022_615_MOESM18_ESM.xls-DEGs_in_mouse-gene
Caption: to mouse embryos used in this study45,46 (Supplementary information, Fig. S8a, b and Table **S7**)  Supplementary information, Table S7
Genes (652): ABCB1, ABCC4, ABCG1, ABHD4, ABI3, ABLIM1, ABTB2, ACADVL, ACE, ACER2, ACKR1, ACTA2, ADAMTS13, ADGRG1, ADGRG6, ADIPOR2, AFF1, AGR2, AGRN, ALOX12, ALPK3, AMIGO2, ANXA1, APBB2, APLNR, APOBEC3H, APOD, APOE, AQP1, ARAP2, ARHGAP18, ARHGDIB, ARID5B, ARL4A, ARMCX6, ARRDC1, ARRDC3, ARSJ, ART4, ASAH1, ATAD3A, ATF3, ATIC, ATOSB, ATP13A2, ATP13A3, AURKB, AVPI1, AZIN1, B2M, B3GNT8, B9D2, BCAM, BCL11A, BCR, BET1L, BMP1, BMP4, BMPR1A, BMX, BPGM, BST2, BTG2, C16orf89, CABLES1, CADPS2, CALCRL, CALML4, CAPG, CAPN5, CAV1, CAV2, CBFA2T3, CBX6, CCDC28B, CCDC60, CCDC69, CCDC80, CCND1, CCNDBP1, CCPG1, CD40, CD44, CD63, CDC45, CDC6, CDH13, CDH2, CDK19, CDK2AP2, CDKN1C, CEACAM7, CELF2, CHAF1B, CHD3, CLCA2, CLCF1, CLEC14A, CLEC1A, CLK1, CLU, CNPY2, COBLL1, COL15A1, COL18A1, COL4A5, COL5A2, COLGALT2, COMMD3, COX7A2L, CPQ, CPT1A, CPXM1, CRACR2B, CREBRF, CREG1, CRELD1, CRIP1, CRISPLD1, CSF1, CSRNP1, CSTB, CTNNAL1, CTSB, CTSC, CTSH, CTSW, CXCL12, CXCL16, CYB561, CYP26A1, CYP26B1, CYTH3, CYTL1, DAB2, DCTD, DCTPP1, DDIT4, DENND3, DHFR, DHH, DHRS4, DKC1, DKK2, DLL4, DMD, DNAJB1, DNAJB4, DNAJB9, DNM3, DNMT3A, DOK2, DST, DUSP1, ECM1, ECSCR, EDEM2, EDN1, EFEMP1, EFEMP2, EFNA1, EFNB2, EGFL8, EGR1, EHD4, ELF1, ELN, ELOVL7, EMB, EMP2, EMP3, ENTPD1, EPAS1, EPHA2, EPHA4, ESM1, ETS1, ETS2, EVA1A, EXO1, F10, FAM124B, FAM181B, FAM89A, FAS, FBLIM1, FBLN2, FBLN5, FBN1, FBXO25, FBXO5, FEV, FGD4, FGFR1, FGFRL1, FILIP1, FJX1, FLRT2, FLYWCH2, FMO1, FN1, FNDC3B, FOS, FOSB, FOSL2, FOXC2, FOXF2, FRAT2, FRK, FRRS1, FRY, FRYL, FSTL1, FZD1, FZD2, FZD6, GAA, GADD45B, GADD45G, GATA2, GATA3, GATA6, GCNT2, GDPD1, GHR, GIMAP1-GIMAP5, GJA4, GJA5, GLMP, GLUL, GNL3, GPM6B, GPR183, GPX7, GRIK5, GRINA, GRN, GSTM1, GSTT2B, HACD4, HBEGF, HCFC1R1, HES1, HEXA, HEY1, HEY2, HID1, HINT2, HK2, HOXA10, HOXA7, HOXA9, HS3ST1, HS6ST1, HSCB, HSD11B2, HSPA1A, HSPD1, HTRA1, ICAM2, ID1, ID2, ID3, IER2, IER3, IFI35, IFITM2, IGF2, IGFBP2, IGFBP3, IGSF3, IKZF2, IL15, IL2RG, IRF6, ISL1, ISOC1, ISYNA1, ITGA1, ITGB4, ITM2A, ITPR3, JAG1, JUN, JUNB, JUND, KANK1, KCNE3, KCNN4, KCTD1, KCTD12, KITLG, KLF2, KLF4, KLF6, KLHL13, KLHL24, KLHL35, KRT18, LAMA1, LAMA3, LAMA5, LAMB2, LAMC3, LAPTM5, LAT, LBH, LCK, LDLRAD4, LEF1, LGALS3BP, LHX6, LIPA, LMCD1, LMNA, LMO7, LOX, LPAR1, LPIN1, LRP8, LRRC42, LTBP1, LTBP3, LTBP4, LY6G6D, LYL1, LYPD6, MAFB, MAFK, MALL, MANSC1, MAP1LC3A, MAP1LC3B2, MAPK3, MARVELD1, MCF2L, MECOM, MEGF6, MEIS1, MEIS2, MET, MFAP2, MFAP5, MFSD6, MGP, MGST3, MIF, MLLT3, MMP11, MMP2, MMRN1, MRTO4, MT3, MTHFD1, MTMR11, MTUS1, MYBL2, MYC, MYCN, MYCT1, MYL9, MYLIP, MYO10, MYO1D, MYO7A, MYOF, NAGLU, NEDD9, NEURL3, NFAT5, NFIA, NFIX, NFKBIA, NFKBIZ, NHERF1, NHERF2, NHP2, NID2, NINJ1, NIPAL2, NKX2-3, NME4, NOS1AP, NOTCH3, NPC2, NPNT, NPR3, NR2F2, NR4A1, NRK, NRP1, NRP2, NTS, NUAK1, NUCLEOLIN, NUPR1, OCLN, ODC1, OIT3, OSBPL5, OSMR, P3H3, P4HA3, PALLD, PALM, PAM, PBX1, PCBD1, PCDH17, PCDH7, PCK2, PCSK5, PDCD4, PDE2A, PDE3A, PDE9A, PDLIM1, PDZK1IP1, PHGDH, PI16, PIK3C2B, PIK3R3, PLA2G7, PLAT, PLAUR, PLCD3, PLCG2, PLD1, PLD3, PLEKHD1, PLOD1, PLXDC2, PMEPA1, PNPLA2, PNRC1, PON3, PPDPF, PPP1R15A, PPP1R2, PRDM1, PRDM16, PRDX5, PRICKLE2, PRKCB, PRNP, PROCR, PROM1, PRR5-ARHGAP8, PRRG2, PRTG, PSAT1, PSEN2, PSME1, PSME2, PTCHD1, PTGIS, PTGS1, PTP4A3, PTPN14, PTPN7, PTPRB, PTPRE, PTPRG, PTPRK, PYCARD, RAB27A, RAB34, RAMP2, RAMP3, RARB, RASGEF1B, RASGRP3, RASL11B, RASSF9, RBM38, RBMS2, RBP1, RCC1, RCN3, REEP2, RELL1, RET, RFK, RGS2, RGS3, RGS7BP, RHOD, RILPL2, RIN2, RNASEK, RNF125, RNH1, ROBO4, RPS6KA5, RRM2, RSAD2, RSRP1, RUNX1, S100A1, S100A11, S100A4, S100A6, SAMD10, SAMSN1, SAT1, SDC1, SDF2, SEMA3F, SEMA7A, SERF1B, SERPINF1, SETBP1, SFRP1, SFRP2, SFXN3, SHISA5, SIGIRR, SKIL, SLC16A1, SLC18A2, SLC2A1, SLC35B3, SLC39A13, SLC45A4, SLC8A1, SLIT2, SMAD6, SMAD7, SMCO4, SMIM14, SMPDL3A, SMTNL1, SMTNL2, SNCAIP, SNCG, SOCS3, SOST, SOX17, SOX6, SP110, SPARCL1, SPC24, SPINT2, SPON2, SPRY4, SQSTM1, SRM, ST6GAL1, ST8SIA4, STARD10, STAT3, STK38L, STMN2, STXBP2, SULF1, SYNPO, SYT10, SYT15, TAF7, TAGLN, TANC2, TAPBP, TBX1, TCF4, TCN2, TCOF1, TEC, TEK, TGFBI, TGFBR3, TGIF1, THSD7A, TIMM8A, TIMP2, TIMP3, TINAGL1, TK1, TM4SF1, TM7SF3, TMED4, TMEFF2, TMEM100, TMEM119, TMEM158, TMEM176A, TMEM176B, TMEM221, TMEM255A, TMEM255B, TMEM37, TMEM44, TMEM59, TMEM9, TMEM98, TMX4, TNFRSF11B, TNS1, TOX, TOX3, TPPP3, TRIL, TRIM46, TRIM47, TRIM5, TSC22D1, TSC22D2, TSPAN11, TSPAN13, TSPAN15, TSPAN2, TSPAN8, TTLL7, TTPA, TTYH2, TUBB2A, TXNDC5, TXNIP, TXNRD3, UBA7, UBASH3B, UBB, UBC, UBE2H, UBL7, UCHL1, UNC13B, UNC5B, UNG, UPB1, UTRN, VASH1, VEGFA, VEGFC, VWA1, VWA5A, VWF, WBP1L, WFDC1, WFDC2, WIPF3, WLS, WNK4, WNT11, YPEL1, YPEL2, YPEL3, YPEL5, ZBTB4, ZDHHC1, ZFP36, ZFP69, ZNF667

Column: 41422_2022_615_MOESM18_ESM.xls-DEGs_of_mAEC1_comp_mVeEC-gene
Caption: to mouse embryos used in this study45,46 (Supplementary information, Fig. S8a, b and Table **S7**)  Supplementary information, Table S7
Genes (621): AAK1, AAMDC, ABHD4, ABLIM1, ABR, ABTB2, ACADVL, ACE, ACER2, ACTA2, ADAMTS10, ADAMTS13, ADAMTS5, ADGRE5, ADGRG1, ADGRG6, ADIPOR2, AFF1, AGR2, AGRN, AHNAK, ALOX12, ALOX5AP, ALPK3, AMIGO2, ANKRD29, ANXA1, ANXA6, APOBEC3H, APOE, AQP1, ARID5B, ARL4A, ARMCX2, ARMCX6, ARRDC1, ARRDC3, ARSJ, ART4, ASAH1, ATF3, ATOSB, ATP13A2, ATP13A3, ATP6V0E1, AVPI1, AZIN1, B2M, B3GNT8, B4GALT1, B4GALT4, B9D2, BCAM, BCL11A, BCR, BET1L, BMAL2, BMP1, BMPR1A, BMX, BPGM, BST2, BTD, BTG1, BTG2, C16orf89, C1QTNF6, CABLES1, CADPS2, CALCOCO1, CALCRL, CALML4, CAPG, CAPN5, CAV1, CAV2, CBFA2T3, CBX6, CCDC28B, CCDC60, CCDC69, CCDC80, CCNDBP1, CCPG1, CD40, CD44, CD63, CDH5, CDK19, CDK2AP2, CDKN1C, CEACAM7, CELF2, CENPT, CHD3, CHRDL1, CLCF1, CLEC14A, CLEC1A, CLK1, CLU, CNPY2, COBLL1, COL18A1, COL4A5, COL5A2, COMMD3, COX7A2L, CPQ, CPT1A, CPXM1, CRACR2B, CREBRF, CREG1, CRELD1, CRIP1, CRISPLD1, CSF1, CSRNP1, CSTB, CTNNAL1, CTSB, CTSC, CTSH, CTSO, CTSW, CX3CL1, CXCL12, CXCL16, CXCR4, CYB561, CYP26A1, CYP26B1, CYTH3, CYTL1, DDIT4, DENND3, DENND5A, DGUOK, DHH, DHRS4, DKK2, DLL4, DMD, DNAJB1, DNAJB4, DNAJB9, DNM3, DOK2, DST, DUSP1, DYNLT3, ECM1, ECSCR, EDEM2, EDN1, EFCC1, EFEMP1, EFEMP2, EFNA1, EFNB2, EGFL8, EGR1, EHD4, ELF1, ELN, ELOVL7, EMB, EMP2, EMP3, ENPP4, ENTPD1, EPAS1, EPHA4, EVA1A, EZR, F10, F11R, FAH, FAM124B, FAM181B, FAS, FBLIM1, FBLN2, FBLN5, FBN1, FBXO25, FEV, FGD4, FGFR1, FGFRL1, FILIP1L, FIS1, FJX1, FLYWCH2, FN1, FNDC3B, FOS, FOSB, FOSL2, FOXC2, FRAT2, FRK, FRRS1, FRY, FRYL, FSTL1, FURIN, FZD1, FZD2, FZD6, GAA, GABARAP, GABBR1, GADD45A, GADD45B, GADD45G, GATA2, GATA3, GATA6, GBA1, GCNT1, GCNT2, GDPD1, GHR, GIMAP1-GIMAP5, GJA4, GJA5, GLMP, GNPDA2, GPM6B, GPX7, GPX8, GRIK5, GRINA, GRN, GSN, GSTT2B, HACD4, HBP1, HCFC1R1, HES1, HEXA, HEY1, HEY2, HID1, HIF3A, HINT2, HIP1R, HMGN3, HOXA10, HOXA9, HS3ST1, HS6ST1, HSD11B2, HSPA1A, HTRA1, ICAM2, ID1, ID2, ID3, IDNK, IER2, IER3, IFI35, IFITM2, IFNGR1, IFT81, IGF2, IGFBP2, IGFBP3, IGSF3, IKZF2, IL15, IL2RG, IRF6, ISCA1, ISL1, ITGA5, ITGB4, ITM2A, ITM2C, ITPR3, JAG1, JUN, JUNB, JUND, KANK1, KAT2B, KCTD1, KHDRBS3, KLF2, KLF4, KLF6, KLHL13, KLHL24, KLHL35, KLHL4, KRT18, LAMA3, LAMA5, LAMB2, LAMC3, LAMTOR4, LAPTM5, LDLRAD4, LGALS3BP, LIPA, LMCD1, LMO7, LOX, LPCAT3, LPIN1, LRRC42, LSR, LTBP1, LTBP3, LTBP4, LY6G6D, LYL1, LYPD6, MAFK, MAGED2, MALL, MANSC1, MAP1LC3A, MAP1LC3B2, MAPK3, MARVELD1, MAST4, MECOM, MEGF6, MEIS1, MEIS2, MET, MFAP2, MFAP5, MFSD6, MGLL, MGP, MGST3, MLLT3, MMP11, MMP14, MMP2, MMRN2, MOS, MRPS18A, MT3, MTMR11, MTUS1, MYCT1, MYL9, MYLIP, MYO1D, MYOF, NAGLU, NEDD9, NEURL3, NFAT5, NFIA, NFIX, NFKBIA, NFKBIZ, NHERF1, NHERF2, NINJ1, NIPAL2, NKX2-3, NOS1AP, NOTCH3, NPC2, NPNT, NPR3, NPTN, NR1H2, NR4A1, NRARP, NREP, NRK, NRP1, NTS, NUAK1, NUPR1, NXN, OAZ2, OCLN, OSBPL5, OSMR, P3H3, P4HA3, PALLD, PALMD, PAM, PBX1, PBXIP1, PCBD1, PCK2, PCSK5, PDCD4, PDE3A, PDE9A, PDLIM1, PDZD2, PDZK1IP1, PECAM1, PI16, PIK3C2B, PIK3IP1, PIK3R3, PLA2G7, PLAT, PLAUR, PLCD3, PLCG2, PLCL1, PLD1, PLD3, PLEKHD1, PLOD1, PLXDC2, PLXNA4, PMEPA1, PNPLA2, PNRC1, PON3, POR, PPDPF, PPP1R15A, PRDM16, PRDX5, PRICKLE2, PRNP, PROCR, PROM1, PRR5-ARHGAP8, PRRG2, PSEN2, PSME1, PSME2, PTCHD1, PTGIS, PTPN14, PTPRB, PTPRE, RAB27A, RAB34, RAB4B, RABAC1, RAMP2, RARB, RASGEF1B, RASL11B, RASSF9, RBM38, RBMS2, RBP1, RCN1, RCN3, REEP2, RET, RFK, RGS2, RGS3, RHOD, RILPL2, RIN2, RNASEK, RNF125, RNF144B, RNH1, RPS6KA5, RRAS, RSRP1, S100A11, S100A13, S100A4, S100A6, SAMD10, SAT1, SDC1, SDF2, SEMA3F, SEMA7A, SERF1B, SERPINF1, SETBP1, SFRP1, SFT2D2, SFXN3, SHISA5, SIGIRR, SKIL, SLC12A7, SLC18A2, SLC35B3, SLC39A13, SLC45A4, SLC6A6, SLC8A1, SLIT2, SMAD6, SMAD7, SMIM14, SMPDL3A, SMTNL1, SMTNL2, SNCAIP, SNCG, SOCS3, SOST, SOX13, SOX17, SOX6, SOX7, SP110, SPARCL1, SPATA13, SPINT2, SPON2, SPTY2D1, SQSTM1, ST6GAL1, ST6GALNAC3, STARD10, STAT3, STK38L, STMN2, STX5, STXBP2, SULF1, SYNPO, SYT10, SYT15, TACC2, TAF7, TAGLN, TANC2, TAPBP, TBC1D8, TCTA, TEC, TGFBR3, TGIF1, THSD7A, TIMM10B, TIMP2, TINAGL1, TM4SF1, TM7SF3, TMED4, TMEFF2, TMEM100, TMEM119, TMEM120A, TMEM158, TMEM176A, TMEM176B, TMEM221, TMEM255B, TMEM44, TMEM47, TMEM59, TMEM86A, TMEM9, TMEM98, TMX4, TNS1, TOB1, TOX, TPPP3, TRIM46, TRIM47, TRIM5, TSC22D1, TSC22D2, TSC22D3, TSPAN11, TSPAN13, TSPAN2, TSPAN8, TTLL7, TTPA, TXNDC5, TXNIP, TXNRD3, UBA7, UBB, UBC, UBE2H, UBE2J1, UBE2L6, UBL7, UCHL1, UCKL1, UCP2, UNC13B, UNC5B, UPB1, UTRN, VEGFA, VEGFC, VWA5A, VWF, WBP1, WBP1L, WBP2, WFDC1, WFDC2, WIPF3, WNK4, WNT11, YIPF3, YPEL1, YPEL3, YPEL5, ZBTB4, ZDHHC1, ZFP36, ZFP69, ZNF667

Column: 41422_2022_615_MOESM18_ESM.xls-DEGs_of_mAEC2_comp_mVeEC-gene
Caption: to mouse embryos used in this study45,46 (Supplementary information, Fig. S8a, b and Table **S7**)  Supplementary information, Table S7
Genes (84): ABCB1, ABCC4, ABLIM1, ABTB2, ADGRE5, AGRN, APBB2, ARAP2, ARHGEF28, ARMCX2, B3GNT2, BMP1, BMPR2, C1QTNF6, CAV1, CDC42EP3, CDH13, CDH2, CDKN1C, CLCA2, CLEC1A, COL15A1, CXCR4, DLL4, ECM1, EFNA1, EFNB2, EPAS1, EPHA2, ESM1, FAM13C, FILIP1, FOXQ1, GJA4, GLUL, GPX8, HBEGF, HEY1, HIP1R, IGFBP3, ITGA1, KCNJ2, LBH, LIPA, MAP4K3, MCAM, MCF2L, MECOM, MYO10, MYO1E, NEDD9, NID2, NOTCH1, NPR3, NRP1, PDGFB, PLCL1, PMEPA1, PRDM1, PTP4A3, PTPRG, RFTN2, RGS3, S100A11, SAT1, SERPINF1, SIPA1L2, SLC2A1, SMCO4, SOX7, SPARCL1, SPATA13, SPRY4, TBXA2R, TIMP3, TMEM255A, TNFRSF11B, TOX3, TSPAN13, TUBB2A, UNC5B, VASH1, VEGFC, VWA1
